Paper: PMC4196925 (part 3 of 3)
Source: Rummagene, which extracts columns of genes from supplementary tables. Genes are given as human symbols even where the study used another organism, and not in the table's order.

Column: pone.0109760.s005.xlsx-Supp_Table_1_Genes_in_immune_mo-WHSC1L1_mod
Genes (89): ANKRA2, ANKRD12, ATF7IP, ATOSA, ATRX, BPTF, BRPF3, CAPN7, CEP135, CEP295, CEP97, CFAP184, CHD2, CHD7, CXCR4, DDX17, DYRK1A, EPC2, FAM185A, FAM193A, FAM76B, FANCD2, FOXO1, FRS2, GARRE1, GKAP1, GON4L, H4C16, ISCU, KHNYN, KMT2E, LSM14A, LTN1, MAP4K2, MBTD1, MED1, MEGF6, MYH7B, NCK2, NEMF, NPHP3, NSD3, P2RY10, PABPC1L, PNISR, PPP4R3A, PRDM8, PTAR1, R3HDM2, RABGAP1, RBM27, RBM33, RBMXL1, RGP1, RSF1, SCAF8, SCYL3, SENP7, SETD2, SETD5, SF3B1, SIRT1, SMARCC1, SMCR8, SNRNP48, SSBP2, SUZ12, TCEANC2, TOPBP1, TP53BP1, TP53INP1, TTC32, TUG1, UBR5, USP34, ZC3H11B, ZEB1, ZHX2, ZNF24, ZNF273, ZNF274, ZNF397, ZNF407, ZNF430, ZNF518B, ZNF587, ZNF721, ZNF737, ZNF844

Column: pone.0109760.s005.xlsx-Supp_Table_1_Genes_in_immune_mo-YY1_mod
Genes (91): ABCC5, ADGRE3, AKIRIN1, AKT1, ARSG, ASB7, BRAP, BRD3, CASS4, CASTOR2, CBX1, CHI3L1, CLP1, CLPX, CRKL, CRLF3, CTDSP2, CXCL6, CYB561D1, DCUN1D1, DHX40, DTD1, EPB41, EPHB4, FIP1L1, FNBP1, FOXN3, GMCL1, HNRNPC, IDS, IKBIP, JAK1, KISS1R, KPNA1, LSM14A, LY75, MAT2B, MBP, MIB1, MKRN2, MME, MOB4, NCOA4, NUFIP2, ORC4, PAIP2, PHF13, PHF2, PHF20, PIK3C3, PITPNB, PLEKHG3, POLR2C, PPP1R12B, PPP2R2D, PRKDC, PRUNE1, PUM2, PWWP2A, RAB22A, RAD21, RMND5A, RTF1, SF3A1, SLAIN2, SLBP, SMAD2, SMAD4, STK4, TAB2, TAF4, TBC1D20, TCF20, TCFL5, TGM3, THAP1, TMEM184B, TMEM45B, TNFRSF9, TPRG1L, TRIM23, TRIM24, TTF1, U2AF2, VEZF1, WDR82, YY1, ZNF384, ZNF398, ZNF436, ZRANB1

Column: pone.0109760.s005.xlsx-Supp_Table_1_Genes_in_immune_mo-ZBTB7B_mod
Genes (98): ACTR3, ANP32A, ARAP1, ARID3A, ARL11, ARPC2, ARRB2, ATG3, ATOSB, CAP1, CAPZA2, CD53, CD58, CDC42, CHST15, CMTM6, CPQ, CRISPLD2, CSF2RA, CYB5R4, DAZAP2, DEDD, DENND10, DNTTIP1, DOK3, FBXL5, GNAI2, GRB2, HCK, HCLS1, HRH2, IFNGR1, IFNGR2, IGSF6, IL17RA, KIF13A, LASP1, LAT2, LCP1, LILRA2, LIN7A, LRRC25, LSP1, MCU, MTMR3, NCF2, NFAM1, NLRP12, NPL, NUMB, OSTF1, PCBP1, PFKFB4, PPP3R1, PRKCD, PSEN1, PTAFR, PTPN6, RAB11A, RAB2A, RAB31, RAB7A, RASGRP4, RASSF2, RBM47, RBPJ, RGS19, RTN3, SDCBP, SH3KBP1, SIRPA, SIRPB1, SIRPB2, SLC16A5, SLCO3A1, SNX27, SPI1, ST3GAL6, TAF12, TFE3, TLN1, TLR2, TM9SF2, TMBIM6, TMEM127, TPD52L2, UBAP1, UBE2R2, VASP, VAV1, VDR, VSIR, WAS, WBP1L, ZBTB7B, ZFAND3, ZMPSTE24, ZNF467

Column: pone.0109760.s005.xlsx-Supp_Table_1_Genes_in_immune_mo-CD14_mod
Genes (96): ABHD8, ALDH3B1, ALDH3B2, APLP2, ATP6V0C, BRK1, C19orf38, CD14, CD300C, CFP, CHMP4B, CHP1, COPS7A, COX8A, CSTA, CSTB, CTSA, CTSB, CTSZ, CUX1, DUSP3, EIF4E2, EMILIN2, EPN1, FAM110B, GAA, GAPDH, GLB1, GNA15, GRN, HAAO, HADHB, HEXB, HM13, HMOX1, HOMER3, IFI30, KCNK6, KIAA0930, LAMTOR1, LAMTOR2, LAPTM4A, LOXL3, LTBR, MACROH2A1, MAN2B1, MAPKAPK3, MCOLN1, MFSD1, MGAT1, MGST1, MGST2, MS4A6A, NANS, NAPRT, NKIRAS2, NRM, NUDT16, NUDT3, PGAM1, PGAM4, PGLS, PIGS, PKM, PLCB3, PLEKHB2, PNPLA6, POLR2E, PRAM1, PSAP, PSMB7, QSOX1, RAB32, REEP5, RNPEP, S100Z, SCPEP1, SEC11A, SERP1, SLC38A10, SLC49A3, SMCO4, SNF8, SUMF1, TBC1D2, TK2, TNFSF13, TOR2A, TP53I3, TPI1, TRAF7, TUBGCP2, UBAC1, VIM, VPS25, ZBTB47

Column: pone.0109760.s005.xlsx-Supp_Table_1_Genes_in_immune_mo-CD160_mod
Genes (88): ABHD17A, ADAMTS1, ADAMTS10, ADGRB2, ADGRG1, ADGRG5, AKAP5, AKR1C3, ARK2C, ARVCF, B4GALT6, BNC2, C1orf21, CAPN5, CARMIL3, CD160, CEP126, CEP78, CHST12, CLDND2, CLIC3, COLGALT2, COLQ, CRIM1, DLG5, DTHD1, ELOVL6, ENPP5, ERBB2, FAT4, FEZ1, GFOD1, GK5, GMNN, GNLY, GNPTAB, GZMB, HOPX, IL12RB2, IL2RB, KCTD10, KLRC1, KLRD1, KLRF1, LGR6, LLGL2, LRRC43, MATK, MIB2, MLC1, MMP23B, MVD, MYBL1, NCALD, NCAM1, NCR1, NLRP7, NMUR1, NUDT11, OSBPL5, PAFAH2, PCDH1, PDGFD, PDZD4, PHLDB2, POFUT4, PRF1, PRSS23, PTGDR, RHOBTB3, RTKN, S1PR5, SAMD3, SH2D1B, SH2D2A, SLFN13, SPON2, SSX2IP, TBC1D31, TBX21, TFDP2, TOGARAM2, TRPV3, TTC38, UAP1, VANGL1, YES1, YPEL1

Column: pone.0109760.s005.xlsx-Supp_Table_1_Genes_in_immune_mo-CD19_mod
Genes (81): ABCB4, ADAM28, AFF3, BANK1, BCL11A, BCL7A, BEND4, BEND5, BLNK, CCDC106, CD19, CD22, CD72, CD79A, CD79B, CDCA7L, CIITA, CLEC17A, CNR2, CR2, DENND5B, DERL3, DPF3, DYNC2I2, E2F5, EBF1, FADS3, FCER2, FCRL1, FCRL2, FCRLA, GGA2, GNG7, HLA-DOA, ICOSLG, ITPR1, KCNH8, KHDRBS2, KLHL14, LAMA5, LAMC1, LARGE1, LARGE2, MOB3B, MOXD1, MS4A1, NEK8, NIBAN3, PAWR, PAX5, PCDH9, PIK3C2B, PKIG, PLPP5, PMEPA1, PNOC, PTPRK, QRSL1, QSOX2, RAB30, RALGPS2, SAV1, SCN3A, SCN4A, SEL1L3, SIPA1L3, SLC2A5, SLC9A7, SMC6, SNX22, STAP1, STRBP, TCF4, TNFRSF13C, TPD52, TSPAN13, USP6NL, VPREB3, ZCCHC7, ZDHHC23, ZNF860

Column: pone.0109760.s005.xlsx-Supp_Table_1_Genes_in_immune_mo-CD244_mod
Genes (90): ABI3, ADCY7, ADGRG1, AGPAT4, AKR1C3, AMOTL1, ARK2C, ARVCF, B4GALT6, BNC2, C1orf21, C1orf216, CAPN15, CD244, CHST12, CHST2, CISD3, CLIC3, CMKLR1, COPZ2, DAB2, DCBLD1, DERL1, DNAJB11, DPP9, EPS8L1, ERBB2, FLNA, GFOD1, GK5, GNGT2, GNPTAB, GZMB, HELZ, HIPK2, HOPX, HYOU1, IL2RB, JAG2, KCTD10, KLRD1, KLRF1, LGR6, LIM2, LRRC8A, MLC1, MMP23B, MVD, NAALADL1, NANP, NCAM1, NCR1, NMUR1, NPC1, OSBPL5, PCDH1, PDE4A, PDE6G, PDGFD, PDIA3, PHPT1, PI4K2A, PIGT, PLAAT3, POFUT4, PON2, PPM1L, PRF1, PRSS23, PTGDR, RASSF1, RHOBTB3, RHOC, RMDN3, S1PR5, SDF2L1, SH2D1B, SIRT2, SLAMF7, SLC20A1, SLC2A8, SLC35B1, SPIN4, SPN, SPON2, SYT11, TOGARAM2, TSPOAP1, TTC38, VANGL1

Column: pone.0109760.s005.xlsx-Supp_Table_1_Genes_in_immune_mo-CD28_mod
Genes (77): ACVR1C, ADAMTSL5, ALS2CL, AMIGO1, AQP3, ATG9B, ATP8B2, BCL11B, CAMK4, CCDC85C, CCNI2, CD28, CD5, CD6, CDC14A, CDC50B, CDR2, CFAP36, DGKA, DOCK9, DPP4, EDAR, EEIG1, EPHX2, FAAH2, FAM241B, FBXL16, FLT3LG, GCNT4, HABP4, HAPLN3, HID1, ICOS, IGSF9B, IL11RA, IL7R, INPP4B, ITK, LEF1, LINS1, LMTK3, LRATD2, LRIG1, MAL, NAP1L3, NOS3, PLEKHB1, PMEL, PPP1R3F, PRKCA, RAB15, RASGRF2, RCAN3, RETREG1, RHPN1, SATB1, SIRPG, SLC22A17, SNPH, ST8SIA1, STMN3, TBC1D4, TCEA3, TCF7, TESPA1, THEM4, TJP3, TLE2, TNFRSF25, TRABD2A, TRAT1, TRIM46, TTC39C, UBASH3A, VSIG1, WNT7A, ZNF862

Column: pone.0109760.s005.xlsx-Supp_Table_1_Genes_in_immune_mo-CD2_mod
Genes (63): ABHD14A, AGFG2, AMIGO1, ANKH, AQP3, ASF1A, ATP6V0E2, BOLA3, CCDC85C, CCND2, CCNI2, CD2, CD27, CD3D, CD3E, CD3G, CD5, CD6, CDC37L1, CNPY4, DRC2, FAM171A1, GIMAP5, GIPC1, GPR171, GPR55, GRAP2, HABP4, HCN2, HSD17B8, IFT38, IL32, IL7R, ITM2A, LAT, LCK, LDHB, LDLRAP1, LIMA1, LIME1, LRFN3, MORC2, MRPL49, NAP1L4, NCOR2, NPR2, OPTN, PDGFB, PLEKHB1, PRDX2, PRKCQ, RRM1, SH2D1A, SIRPG, SKAP1, SLC2A4RG, SPOCK2, TDRKH, TESPA1, TJP3, TRIM35, UBASH3A, USP20

Column: pone.0109760.s005.xlsx-Supp_Table_1_Genes_in_immune_mo-CD33_mod
Genes (95): ADAM15, ADAP2, AIFM3, ALDH2, ANXA2, ASGR1, ASRGL1, CARD9, CCDC149, CCDC88A, CD1D, CD300C, CD33, CD36, CD68, CD86, CNTLN, COMMD9, COMT, CPNE8, CPVL, CREG1, CRTAP, CSF1R, CST3, CTIF, CTSB, CYFIP1, DLG4, DUSP3, EIF4EBP1, ERMAP, FCN1, FOLR2, FUCA2, FXYD6, GLB1, HEXB, HNMT, IL17RC, INSR, IQSEC2, KCNK6, LDLRAD3, LOXL3, LRP1, LRP3, MAN2B1, MARVELD1, MGST1, MGST2, MITF, MPEG1, MRAS, MS4A14, MS4A6A, MS4A7, NAGA, NHSL3, NIBAN2, NKIRAS2, PLCB3, PLD3, PLXNB2, PNKD, PSAP, PVR, RAB34, RIN1, RNF217, RPS6KA4, RTN1, RUSC2, S100A10, S100Z, SLC2A9, SLC37A2, SLC39A11, SLC43A3, SLC46A2, SLC7A7, SLITRK4, SPOCK1, STAC3, TGFBI, TM9SF4, TMEM150B, TMEM170B, TNFSF13, TPP1, TTYH3, UBXN11, VENTX, VIM, ZNF385A

Column: pone.0109760.s005.xlsx-Supp_Table_1_Genes_in_immune_mo-CD3E_mod
Genes (65): ABCD2, AGFG2, AMIGO1, APBB1, ATP6V0E2, ATP8B2, BCL11B, BICDL1, CAMK4, CCDC85C, CCNI2, CD2, CD3D, CD3E, CD3G, CD5, CD6, CDC25B, CDR2, CNPY4, DOCK9, EEIG1, ENO2, FAM241B, FLT3LG, GOLGA7B, HABP4, HID1, HSD17B8, IFT38, IL32, IL7R, ITK, ITM2A, LAT, LCK, LDHB, LEF1, LEPROTL1, LIME1, LMTK3, LRFN3, NAP1L3, NAP1L4, NCOR2, PBX4, PLCG1, PLEKHB1, RASGRF2, SIRPG, SNPH, SPOCK2, STXBP1, SUPT3H, TC2N, TCF7, TESPA1, THEMIS, TJP3, TLE2, TNFRSF25, TRAF1, UBASH3A, USP20, ZFYVE9

Column: pone.0109760.s005.xlsx-Supp_Table_1_Genes_in_immune_mo-CD4_mod
Genes (93): ADA2, ADAM15, ADI1, AGAP3, AGPAT3, AIFM3, AK2, ALDH1A1, ANO6, ANXA2, AP1S2, APP, ARHGEF10L, ASB13, ATP5F1C, BACE1, BCL2L13, BLVRA, CAMK1, CARD9, CD33, CD4, CD86, CNIH1, COX7A2L, CPVL, CRTAP, CRYBG3, CRYL1, CST3, CYSLTR2, DAGLA, DHRS4, DHRS4L2, DLG4, EIF3I, FCN1, FNDC10, FXYD6, GAS2L1, GLCE, GLUD1, HDHD5, IFTAP, KCTD15, LRRC8D, M6PR, MIER2, MTMR11, MYCL, NAAA, NAGA, NDUFA12, NDUFB5, NEURL1, NFE2L3, NHSL3, NIPSNAP2, NIPSNAP3A, NUP62, OAF, PEPD, PID1, PLA2G7, PLD3, PLOD3, PLXNB2, PRDX1, PROSER2, PTGIR, RAB34, RAPH1, RGS12, RNH1, RPS6KA4, RRAS, S100A10, SELENON, SLC43A3, SLC46A2, SLC66A3, SNX33, SRC, TIAM1, TMEM14C, TMEM219, TMTC2, TTYH2, UBE2E1, UBXN11, UQCRC2, VDAC1, ZNF385A

Column: pone.0109760.s005.xlsx-Supp_Table_1_Genes_in_immune_mo-CD5_mod
Genes (60): ADAMTSL5, AMIGO1, AQP3, ATG9B, ATP8B2, BCL11B, BNIP3, CAMK4, CCDC85C, CCNI2, CD28, CD3D, CD3E, CD3G, CD5, CD6, CFAP36, DGKA, DPP4, EEIG1, ENO2, FAM241B, FBXL16, FLT3LG, GOLGA7B, HABP4, HAPLN3, ICOS, IFT38, IL7R, INPP4B, ITM2A, LDHB, LEF1, LMTK3, LRFN3, LRIG1, MAL, NCOR2, PLEKHB1, PPP1R3F, SIRPG, SLC22A17, SNPH, ST8SIA1, TCEA3, TCF7, TESPA1, THEM4, TJP3, TLE2, TNFRSF25, TRABD2A, TRAT1, TRIM46, TSPAN18, TTC39C, UBASH3A, VSIG1, WNT7A

Column: pone.0109760.s005.xlsx-Supp_Table_1_Genes_in_immune_mo-CD8A_mod
Genes (72): ADAM12, ADAM22, ANKRD13B, ARHGEF4, ASIC1, ATG16L1, ATP1A3, BICDL1, BRSK1, CAMK2N1, CCDC184, CCL5, CD248, CD8A, CD8B, CFAP20, COL6A2, CRTAM, CXCR3, DAB2IP, DKK3, DLG3, DOCK3, DPY19L2, DUSP8, ETNK2, FBXL14, FCGBP, FLT4, FYCO1, G3BP2, GALNT11, GNAO1, GZMK, HSPH1, JAKMIP1, KIF21A, KLRG1, KLRK1, LAG3, LTK, LYAR, MLF1, MSC, MTFP1, MVB12B, NELL2, OTUD7A, PDCD1, PERP, PNMA1, PZP, RASD2, SACK1D, SFRP5, SHC2, SLC4A10, SMAD7, SOAT2, SRRT, STXBP1, STYK1, THEMIS, TNFAIP3, TNIP3, TPRG1, TSPYL2, TTC16, TTC24, WHRN, WNT1, ZNF683

Column: pone.0109760.s005.xlsx-Supp_Table_1_Genes_in_immune_mo-CD8B_mod
Genes (78): ADAM12, ARHGEF4, ASIC1, BICDL1, BRSK1, CAMK2N1, CCDC184, CCDC78, CD248, CD8A, CD8B, CEP41, CFAP20, COL6A1, CRTAM, CXCR3, DAB2IP, DKK3, DOCK3, DPY19L2, DSEL, DUSP8, ETNK2, EVPL, FBXL14, FBXO32, FCGBP, FLT4, FOXJ1, G3BP2, GALNT11, GZMK, HSPH1, KIF5A, KLRG1, KLRK1, LAG3, LTK, LYAR, MEST, MTFP1, MTSS2, MXRA8, NAA16, NBL1, NELL2, NPAS2, NRCAM, NUCB2, OTUD7A, PCSK1N, PCSK4, PHGDH, PNMA1, PPM1N, PTK7, PZP, RASD2, REG4, ROBO1, SACK1D, SEC14L2, SFRP5, SHC2, SLC4A10, SOAT2, SPEG, STXBP1, TBC1D10A, THEMIS, TNFAIP3, TSPYL2, TSPYL4, TTC16, TTC24, WNT1, YPEL4, ZSCAN25

Column: pone.0109760.s005.xlsx-Supp_Table_1_Genes_in_immune_mo-CTLA4_mod
Genes (79): ACVR1C, ADTRP, ALS2CL, ANK3, AP3M2, ATP8B2, BAG3, BCL11B, CACNA1I, CASP6, CCR4, CD28, CDC14A, CEP170B, CFAP36, CMTM8, CTLA4, DBH, DGKA, DPP4, EDAR, ETS1, FAAH2, FAM184A, FBLN7, FBXL16, FBXL8, FOXP3, GCNT4, GP5, GPA33, GPR150, GRPEL2, HAPLN3, HKDC1, HLF, ICOS, IL2RA, IL6ST, IL7R, INPP4B, ISM1, ITGA6, ITK, KANK1, KCNA3, LINS1, LRIG1, MAF, MAGI3, MAL, MB21D2, MDFIC, MFHAS1, NFRKB, NOS3, PLCL1, PLD6, PRKCA, RAB15, RCAN3, REXO2, RNF157, RTKN2, SGPP2, SLC22A17, SLC35G1, SPIN3, ST8SIA1, TBC1D4, TCEA3, THEM4, TNFRSF25, TRAT1, TRIM46, TSHZ2, TSPAN18, VSIG1, WNT7A

Column: pone.0109760.s005.xlsx-Supp_Table_1_Genes_in_immune_mo-CXCR1_mod
Genes (95): ABTB1, ACTN1, ADAM8, ALPK1, AQP9, ARHGAP9, ATG16L2, BIN3, C3orf62, CANT1, CASP4, CCNDBP1, CDKN2D, CEACAM3, CMTM2, CNN2, CNOT3, COP1, CSF3R, CSNK1D, CXCR1, CXCR2, CYTH4, DENND3, DGCR2, DHX34, DNTTIP1, ECE1, FCGR2A, FGD3, FRAT1, FRAT2, GPSM3, H3-3A, HSPA6, ICAM3, IFITM2, IP6K1, IST1, JAML, JPT1, KCNJ15, LIMK2, LITAF, LPAR2, LRFN1, LRP10, LY96, LYRM1, MAEA, MARK2, MBOAT7, MINDY1, MMP25, MOB3A, MSRB1, MXD3, MYO1F, NADK, NARF, NCF4, NDEL1, OSBPL2, PACSIN2, PDLIM7, PPP1R18, PPP1R3B, R3HDM4, RARA, RASGRP4, RGS14, RNF149, ROPN1L, RTF2, SBNO2, SLC19A1, ST3GAL2, STAT5A, STK40, STX3, THOC5, TNFRSF10C, TNFRSF1A, TSC22D4, TSEN34, UBE2B, UNC13D, VASP, VRK3, WAS, WBP2, XPO6, YIPF3, YPEL3, ZDHHC18

Column: pone.0109760.s005.xlsx-Supp_Table_1_Genes_in_immune_mo-FASLG_mod
Genes (82): ABHD17A, ADGRG1, ADGRG5, AJM1, AKAP5, AKR1C3, ARVCF, AXIN1, BNC2, C1orf174, C1orf21, CD247, CHPF, CHST12, CIMAP2, CLDND2, CLIC3, CMKLR1, CTSW, DLG5, DTHD1, ELOVL6, ENPP5, ERBB2, F2R, FASLG, FCRL6, FGFBP2, GNGT2, GNLY, GZMA, GZMB, HOPX, IL2RB, KLRD1, KLRF1, LGR6, LIM2, LLGL2, MATK, MIB2, MLC1, MMP23B, MVD, NCALD, NCAM1, NCR1, NKG7, NMUR1, NPC1, OSBPL5, PAFAH2, PCDH1, PDGFD, PDZD4, PHLDB2, PLEKHF1, POFUT4, PPP2R2B, PRF1, PRR5L, PRSS23, PTGDR, PYHIN1, RAB27B, RASSF1, RGS9, S1PR5, SBK1, SH2D1B, SH2D2A, SLAMF7, SPON2, SSX2IP, TBC1D31, TBX21, TGFBR3, TOGARAM2, TSPOAP1, TTC38, UAP1, VANGL1

Column: pone.0109760.s005.xlsx-Supp_Table_1_Genes_in_immune_mo-GNLY_mod
Genes (85): ABHD17A, ADAMTS10, ADGRB2, ADGRG1, ADGRG5, AJM1, AKAP5, ARK2C, ARVCF, B4GALT6, BNC2, BOK, C1orf21, CD160, CD247, CEP78, CHST12, CIMAP2, CLDND2, CLIC3, CRIM1, CTSW, DLG5, DTHD1, ELOVL6, ENPP5, ERBB2, FASLG, FAT4, FCRL6, FGFBP2, GNLY, GNPTAB, GZMB, HOPX, IFNG, IL2RB, KLRD1, KLRF1, LGR6, LIM2, LLGL2, MATK, MIB2, MLC1, MMP23B, MVD, MYBL1, NCALD, NCAM1, NCR1, NKG7, NMUR1, NPC1, OSBPL5, PAFAH2, PDGFD, PDZD4, PHLDB2, POFUT4, PPM1L, PRF1, PRR5L, PRSS23, PTGDR, RASSF1, S1PR5, SGSM1, SH2D1B, SH2D2A, SLC4A4, SLFN13, SPON2, SSX2IP, SYTL2, TBC1D31, TBX21, TFDP2, TGFBR3, TOGARAM2, TRPV3, TSPOAP1, TTC38, UAP1, YES1

Column: pone.0109760.s005.xlsx-Supp_Table_1_Genes_in_immune_mo-GZMA_mod
Genes (85): ABCB1, ABHD17A, ADGRG1, ADGRG5, AJM1, ARPC5L, AUTS2, C12orf75, C1orf21, CACNA2D2, CD226, CD247, CHPF, CHST12, CIMAP2, CLDND2, COLQ, CTSW, DLG5, DTHD1, ELOVL6, ENPP5, EOMES, F2R, FASLG, FCRL6, GFI1, GZMA, GZMB, GZMH, GZMM, HEATR9, HOPX, HOXB4, ITPRIPL1, JAKMIP2, KLRD1, LCN12, LGR6, LLGL2, MATK, MYBL1, NCALD, NFATC2, NKG7, NPC1, NPRL2, PAFAH2, PDGFD, PDZD4, PHLDB2, PLEKHF1, POFUT4, PPP2R2B, PRF1, PRR5L, PRSS23, PTGDR, PTPN4, PYHIN1, RAB27B, RASSF1, RGS9, RUNX3, S1PR5, SAMD3, SBK1, SH2D2A, SLAMF7, SLC4A4, SOX13, SSX2IP, SYTL2, TBC1D31, TBX21, TGFBR3, TMEM181, TOGARAM2, TOX, TSEN54, TTC38, UAP1, VANGL1, XPNPEP2, ZFPM1

Column: pone.0109760.s005.xlsx-Supp_Table_1_Genes_in_immune_mo-GZMB_mod
Genes (85): ABHD17A, ADAMTS1, ADGRB2, ADGRG1, ADGRG5, AJM1, AKAP5, AKR1C3, ARK2C, ARVCF, AXIN1, BNC2, C1orf174, C1orf21, CARMIL3, CD247, CEP78, CHST12, CIMAP2, CLDND2, CLIC3, DLG5, DTHD1, ELOVL6, ENPP5, ERBB2, FASLG, FCRL6, FEZ1, FGFBP2, GFOD1, GK5, GNLY, GNPTAB, GZMB, HOPX, IL2RB, KCTD10, KIR3DL1, KLRD1, KLRF1, LGR6, LIM2, LLGL2, MATK, MIB2, MLC1, MMP23B, MVD, NCAM1, NCR1, NKG7, NLRP7, NMUR1, NPC1, OSBPL5, PAFAH2, PCDH1, PDGFD, PDGFRB, PDZD4, PHLDB2, POFUT4, PPM1L, PRF1, PRR5L, PRSS23, PTGDR, RASSF1, RHOBTB3, S1PR5, SH2D1B, SH2D2A, SLFN13, SPON2, ST8SIA6, TBC1D31, TBX21, TFDP2, TOGARAM2, TRPV3, TSPOAP1, TTC38, UAP1, YES1

Column: pone.0109760.s005.xlsx-Supp_Table_1_Genes_in_immune_mo-GZMK_mod
Genes (69): ADAM12, ANXA2R, ASTE1, BICDL1, BRSK1, CAMK2N1, CCDC184, CCL5, CD3D, CD3E, CD3G, CD8A, CD8B, CD96, CFH, COL5A1, CRTAM, CXCR3, DAB2IP, DKK3, DLG3, DOCK3, ETNK2, EVA1C, FBXL14, FLT4, FYCO1, GALNT11, GATA3, GNAO1, GRAP2, GZMK, HSPH1, IL17RE, IL32, JAKMIP1, KIF21A, KLRG1, LAG3, LRFN3, LTK, LYAR, MLF1, NELL2, NTN4, PCSK1N, PDCD1, PERP, PNMA1, PRR5, PZP, RORC, SH2D1A, SLC4A10, SOAT2, SPEF2, SPOCK2, STXBP1, SV2A, THEMIS, TIGIT, TNFAIP3, TNIP3, TPRG1, TSPAN15, TTC16, WNT1, YPEL4, ZFYVE9

Column: pone.0109760.s005.xlsx-Supp_Table_1_Genes_in_immune_mo-GZMM_mod
Genes (89): ABCA3, ABCB1, ABHD17A, ACOT4, ACOT7, ADA, ARL4C, ATP1A3, BIVM, C12orf75, C1orf21, CACNA2D2, CBLB, CCL5, CD226, CD247, CD7, CELSR2, CHPF, CHST12, CRY1, CTSW, DGKQ, DLG3, DTX3, F2R, FCRL6, FKBP11, GAREM2, GFI1, GZMA, GZMH, GZMM, HEATR9, ITPRIPL1, KIF21A, KLHDC4, KLRB1, LLGL2, MATK, METRN, MYBL1, NCALD, NFATC2, NKG7, NPC1, OTUD7B, PAFAH2, PAXX, PDE4D, PDZD4, PLEKHF1, PPP2R2B, PRKCH, PROCR, PRR5, PRR5L, PTCH1, PTPN4, PYHIN1, RASAL3, RUNX3, SAMD3, SBK1, SEMA4C, SH2D2A, SLA2, SLC4A4, SOX13, SSBP3, SSX2IP, ST6GALNAC6, STAT4, STK39, SUN2, SYTL2, TBC1D31, TBX21, TGFBR3, TMEM181, TOX, TSEN54, TSPAN32, UAP1, XPNPEP2, ZAP70, ZFYVE28, ZNF184, ZNF831

Column: pone.0109760.s005.xlsx-Supp_Table_1_Genes_in_immune_mo-IL15RA_mod
Genes (89): ADA2, ADAM15, AGAP3, AGPAT3, ALDH1A1, ANXA2, AP1S2, ARHGEF10L, ATF5, ATP1B3, ATP5F1B, ATP6V1F, BLVRA, CACNA2D3, CAMK1, CD300C, CD300E, CD68, CD86, CDKN1C, CLEC4G, COMMD9, COX5A, CPVL, CST3, DAGLA, DENND6B, DHRS4, EIF4EBP1, EMP3, EPHB2, FCN1, FCN2, FUCA2, FXYD6, GET3, GMDS, GPBAR1, GSTP1, IL15RA, IL17RC, KCTD15, LILRB4, MFSD2A, MPC1, MS4A7, MTMR11, MYCL, NAAA, NAGA, NEURL1, NHSL1, NID1, NIPSNAP3A, NPC2, NUP62, NUP93, OAF, P2RY2, PEPD, PLAGL2, PLD3, PLXNB2, PRLR, PSAP, PSMB2, PSMD8, PTGIR, RAB34, RIN2, RNH1, RPS6KA4, RRAS, S100A10, SAT2, SLC38A12, SLC43A3, SLC66A3, SLC7A7, SNX33, SRC, STAC3, STARD8, TMEM219, TPMT, TTYH2, TTYH3, WARS1, ZNF385A

Column: pone.0109760.s005.xlsx-Supp_Table_1_Genes_in_immune_mo-IL27RA_mod
Genes (97): AAMP, ADO, AIFM1, AIMP2, AKR7A2, ALG3, ALG5, ARMC6, ATP5F1A, ATP5MC2, ATP5MC3, ATXN10, BANF1, CCT6A, CCT8, CENPB, CLNS1A, COPS6, COPZ1, CRYL1, DDB1, DPAGT1, DYNC1I2, ECHS1, EEFSEC, EI24, EIF2B3, EIF3C, EIF3CL, EIF3G, EIF3I, EIF3J, EMC10, FBXW9, FH, GLRX3, GRSF1, HDHD5, HIBADH, HSD17B10, ICMT, IL27RA, IMMT, LRRC41, LSM4, MBD3, MDH1, MDH2, MESD, MRPL14, MRPL3, MRPL37, MRPL43, MRPL57, MRPS12, MRPS35, MRPS5, MRPS7, NDUFA12, NDUFAB1, NSDHL, NUTF2, OSTC, PA2G4, PAK4, PEPD, PFDN1, PHB1, PRDX4, PREP, PRPF19, PSMG2, PYGB, RAB4A, RDH11, RMND1, RNF187, RPN2, RRP1, RTRAF, RUVBL2, SERBP1, SKIC8, SNRPC, SNU13, SUCLA2, SUGT1, TCEAL8, TIMM13, TMEM147, TMEM254, TMX2, TOMM22, URM1, VPS45, WDR18, XRCC6

Column: pone.0109760.s005.xlsx-Supp_Table_1_Genes_in_immune_mo-IL2RA_mod
Genes (85): ACVR1C, ADTRP, ALS2CL, ANK3, AP3M2, AQP3, BAG3, BCL2, CACNA1I, CASP6, CCR4, CD28, CD40LG, CEP170B, CEP68, CFAP36, CNKSR1, CNTNAP1, CRIP2, CTLA4, DBH, DGKA, ETS1, FAAH2, FBLN7, FBXL16, FBXL8, FHIT, FHL1, FOXP3, GCSAM, GPA33, GPR150, GPRC5B, GREM2, GRPEL2, HAPLN3, HLF, ICOS, IL2RA, INPP4B, ISM1, KANK1, KCNH2, KLHL36, LRIG1, MAL, MB21D2, MCOLN3, MDFIC, MFHAS1, MORC4, NEFL, NFRKB, NOS3, PDE4DIP, PGM2L1, PI16, PKIA, PLD6, POU6F1, PPP1R3F, PSIP1, RCAN3, RGMB, RTKN2, SESN3, SGPP2, SLAMF1, SLC22A23, SPIN3, ST6GALNAC1, ST8SIA1, THEM4, TJP3, TMEM63A, TRAT1, TRIB2, TRIM46, TSHZ2, TSPAN18, TTC39C, VSIG1, WNT7A, ZNF101

Column: pone.0109760.s005.xlsx-Supp_Table_1_Genes_in_immune_mo-IL2RB_mod
Genes (88): ABHD17A, ADAMTS10, ADGRB2, ADGRG1, ADGRG5, AJM1, AKAP5, AKR1C3, ARK2C, ARVCF, AUTS2, B3GNT7, B4GALT6, BNC2, C1orf21, CD160, CEP78, CHST12, CLDND2, CLIC3, COLGALT2, DLG5, DTHD1, ELOVL6, ENPP5, ERBB2, FAT4, GFOD1, GK5, GNLY, GNPTAB, GZMB, HOPX, IL12RB2, IL2RB, KCTD10, KLRC1, KLRD1, KLRF1, LGR6, LLGL2, LRRC43, MATK, MIB2, MLC1, MMP23B, MVD, MYBL1, NCALD, NCAM1, NCR1, NLRP7, NMUR1, NPC1, NUDT11, OSBPL5, PAFAH2, PCDH1, PDGFD, PDZD4, PHLDB2, POFUT4, PRF1, PRSS23, PTGDR, RHOBTB3, RTKN, S1PR5, SGSM1, SH2D1B, SH2D2A, SLC4A4, SLFN13, SPON2, SSX2IP, ST8SIA6, TBC1D31, TBX21, TERF1, TFDP2, TGFBR3, TOGARAM2, TSPOAP1, TTC38, UAP1, VANGL1, YES1, YPEL1

Column: pone.0109760.s005.xlsx-Supp_Table_1_Genes_in_immune_mo-ITGB3_mod
Genes (90): ABLIM3, ACRBP, AKAP19, ALOX12, AQP10, BEND2, CAVIN2, CLC, CLDN5, CMTM5, CTDSPL, CTTN, CXCL5, DMTN, DNM3, EGF, ELOVL7, ENKUR, ESAM, FAXDC2, FSTL1, GATA1, GFI1B, GFUS, GMPR, GNAZ, GNG11, GP6, GP9, GUCY1B1, GYPC, H3C10, HAGH, HBB, HBG1, HBG2, HEMGN, ITGA2B, ITGB3, ITGB5, LTBP1, MAP1A, MFAP3L, MFSD2B, MIMS2, MMD, MPIG6B, MTURN, MYL4, MYL9, MYLK, NPRL3, NRGN, NT5M, OSBP2, OST4, PCSK6, PDE5A, PDZK1IP1, PEAR1, PF4, PF4V1, PGRMC1, PPBP, PRKAR2B, PTCRA, PTGDR2, PTGS1, RGS6, RHOBTB1, RUNDC3A, SH3BGRL2, SHISA4, SLC24A3, SLC38A5, SLC6A8, SMIM5, SPARC, SPOCD1, TAL1, TMEM40, TPM1, TREML1, TSPAN9, TTC7B, TUBB1, UBB, UBL4A, UBXN6, XK

Column: pone.0109760.s005.xlsx-Supp_Table_1_Genes_in_immune_mo-KIR2DL1_mod
Genes (79): ADAMTS10, ADGRG1, ADGRG5, AJM1, AKAP5, ARHGEF28, ARVCF, B3GAT1, BNC2, C1orf21, CAPN15, CD247, CEP78, CERCAM, CIMAP2, CLDND2, DTHD1, ENPP5, EPB41L4A, ERBB2, F2R, FASLG, FCRL6, FEZ1, FGFBP2, FKBP10, GFOD1, GK5, GNLY, GNPTAB, GOLGA8J, GPR153, GZMB, HEATR9, HIPK2, HOPX, KIR2DL1, KIR2DL2, KIR2DL3, KIR2DS4, KIR3DL1, KIR3DL2, KLRC2, KLRC3, KLRC4, KLRD1, LGR6, LIM2, LLGL2, MIB2, MMP23B, NCAM1, NCR1, NINL, NMUR1, OSBPL5, PAFAH2, PAK6, PDGFRB, PLEKHF1, PODN, PRSS23, PRSS57, PTGDR, PYHIN1, RASSF1, RGS9, SGSM1, SH2D1B, SH2D2A, SLC1A7, SPON2, ST8SIA6, TBX21, TOGARAM2, TRPV3, TSPOAP1, TTC38, YPEL1

Column: pone.0109760.s005.xlsx-Supp_Table_1_Genes_in_immune_mo-KIR2DS4_mod
Genes (80): ADGRG1, ADGRG5, AJM1, AKAP5, AKR1C3, ARHGEF28, AXIN1, B3GAT1, BNC2, C1orf21, CAPN15, CARMIL3, CD247, CHST12, CIMAP2, CLDND2, CTSW, DLG5, DTHD1, EBF4, ENPP5, ERBB2, F2R, FCRL6, FGFBP2, GNPTAB, GOLGA8J, GPR153, GZMB, HEATR9, HOPX, JAKMIP2, KIR2DL1, KIR2DL2, KIR2DL3, KIR2DS4, KIR3DL2, KLRD1, KLRF1, LGR6, LIM2, LLGL2, MATK, MIB2, MMP23B, NCAM1, NCR1, NKG7, NMUR1, NPC1, PAFAH2, PAK6, PDGFD, PDGFRB, PLEKHF1, PODN, POFUT4, PRF1, PRR5L, PRSS23, PRSS57, PTGDR, PYHIN1, RASSF1, RGS9, RUNX3, S1PR5, SH2D1B, SH2D2A, SLC1A7, ST8SIA6, TBX21, TFDP2, TGFBR3, TOGARAM2, TRPV3, TSPOAP1, TTC38, YES1, YPEL1

Column: pone.0109760.s005.xlsx-Supp_Table_1_Genes_in_immune_mo-KLRD1_mod
Genes (87): ABCB1, ABHD17A, ADAMTS1, ADGRB2, ADGRG1, ADGRG5, AJM1, AKAP5, AKR1C3, ARK2C, ARPC5L, ARVCF, BNC2, C1orf21, CD160, CEP78, CHST12, CIMAP2, CLDND2, CLIC3, COLQ, CTSW, DLG5, DTHD1, ELOVL6, ENPP5, ERBB2, F2R, FCRL6, GK5, GNLY, GNPTAB, GZMA, GZMB, HOPX, IL2RB, KLRD1, KLRF1, LGR6, LLGL2, LRRC43, MATK, MLC1, MMP23B, MVD, MYBL1, NCALD, NCAM1, NCR1, NKG7, NLRP7, NMUR1, NPC1, OSBPL5, PAFAH2, PDGFD, PDZD4, PHLDB2, POFUT4, PPP2R2B, PRF1, PRR5L, PRSS23, PTGDR, PYHIN1, RASSF1, RGS9, RHOBTB3, S1PR5, SAMD3, SH2D1B, SH2D2A, SLAMF7, SLC4A4, SLFN13, SSX2IP, ST8SIA6, SYTL2, TBC1D31, TBX21, TFDP2, TGFBR3, TOGARAM2, TTC38, UAP1, YES1, YPEL1

Column: pone.0109760.s005.xlsx-Supp_Table_1_Genes_in_immune_mo-MPO_mod
Genes (82): ACAA1, ACOT8, AGPAT2, AGTRAP, ARRDC1, ATP5MJ, AZU1, BAD, C1orf122, C1orf162, CAPG, CCDC159, CEBPE, CTSD, CTSG, CYBA, DCAF4L1, DCTN2, DEFA1, DEFA1B, DEFA3, DEFA4, DNAJC5, ECHDC3, EFEMP2, ELANE, ELMO3, ETFB, FES, GALK1, GBA1, HBA1, HBA2, HBB, HBD, IFI27, IGFLR1, KCNH3, KLC1, LCA5L, LILRB5, MCRIP1, MEF2B, MIIP, MPO, MSRB2, MYL6, NAA38, NCLN, NDOR1, NDUFB1, NICOL1, NPEPL1, NPFF, OTUB1, PAM16, PAQR6, PCP2, PDE1B, PET100, POTEI, POTEJ, PRDX5, PRSS36, PYCARD, RFXANK, RNPEPL1, S100A9, SIRT6, SLC67A1, SMARCD3, STXBP2, TIMM17B, TMC4, TRAPPC1, TRIP6, UPK3B, VAMP5, WDR13, WDR25, ZDHHC12, ZNHIT1

Column: pone.0109760.s005.xlsx-Supp_Table_1_Genes_in_immune_mo-NCAM1_mod
Genes (79): ADAMTS1, ADGRB2, ADGRG1, ADGRG5, AJM1, AKAP5, AKR1C3, ARK2C, ARVCF, B4GALT6, BNC2, C1orf21, CD247, CEP78, CHST12, CLDND2, CLIC3, COLGALT2, DLG5, DTHD1, ELOVL6, ENPP5, ERBB2, FAT4, FCRL6, FEZ1, FGFBP2, GFOD1, GK5, GNLY, GNPTAB, GZMB, HOPX, IL12RB2, IL2RB, KCTD10, KIR2DL3, KIR3DL1, KLRD1, KLRF1, LGR6, LIM2, LLGL2, LRRC43, MATK, MLC1, MMP23B, MVD, NCAM1, NCR1, NLRP7, NMUR1, NUDT11, OSBPL5, PCDH1, PDGFD, PDZD4, PHLDB2, POFUT4, PPM1L, PRF1, PRR5L, PRSS23, PTGDR, RASSF1, RHOBTB3, S1PR5, SH2D1B, SLFN13, SPON2, ST8SIA6, TBC1D31, TBX21, TFDP2, TOGARAM2, TSPOAP1, TTC38, YES1, YPEL1

Column: pone.0109760.s005.xlsx-Supp_Table_1_Genes_in_immune_mo-NKG7_mod
Genes (84): ABCB1, ABHD17A, ADGRG1, ADGRG5, AJM1, AKAP5, AKR1C3, BNC2, C1orf21, CD247, CEP78, CHST12, CIMAP2, CLDND2, CLIC3, CTSW, DLG5, DTHD1, ELOVL6, ENPP5, ERBB2, F2R, FASLG, FCRL6, FGFBP2, GNPTAB, GZMA, GZMB, HEATR9, HENMT1, HOPX, IL2RB, JAKMIP2, KLRD1, KLRF1, LCN12, LGR6, LLGL2, MATK, MIB2, MMP23B, MVD, MYBL1, NCALD, NCAM1, NCR1, NKG7, NMUR1, NPC1, NPRL2, OSBPL5, PAFAH2, PCDH1, PDGFD, PDZD4, PLEKHF1, POFUT4, PPP2R2B, PRF1, PRR5L, PRSS23, PTGDR, PYHIN1, RASSF1, RGS9, RUNX3, S1PR5, SAMD3, SH2D2A, SLAMF7, SLC4A4, SSX2IP, ST8SIA6, SYTL2, TBC1D31, TBX21, TGFBR3, TOGARAM2, TOX, TRPV3, TSPOAP1, TTC38, UAP1, YES1

Column: pone.0109760.s005.xlsx-Supp_Table_1_Genes_in_immune_mo-PRF1_mod
Genes (86): ABHD17A, ADAMTS1, ADGRB2, ADGRG1, ADGRG5, AJM1, AKAP5, AKR1C3, ARK2C, ARVCF, B4GALT6, BNC2, C1orf174, C1orf21, CD247, CEP78, CHST12, CIMAP2, CLDND2, CLIC3, CMKLR1, DLG5, ELOVL6, ENPP5, ERBB2, F2R, FASLG, FCRL6, FEZ1, FGFBP2, GK5, GNLY, GNPTAB, GZMA, GZMB, HOPX, HOXB4, IL2RB, KCTD10, KIR3DL1, KLRD1, KLRF1, LGR6, LIM2, LLGL2, MATK, MIB2, MLC1, MMP23B, MVD, NCALD, NCAM1, NCR1, NKG7, NLRP7, NMUR1, NPC1, OSBPL5, PAFAH2, PCDH1, PDGFD, PDGFRB, PDZD4, PHLDB2, POFUT4, PPM1L, PRF1, PRR5L, PRSS23, PTGDR, PYHIN1, RAB27B, RASSF1, RHOBTB3, S1PR5, SH2D1B, SH2D2A, SPON2, SSX2IP, ST8SIA6, TBC1D31, TBX21, TOGARAM2, TSPOAP1, TTC38, UAP1

Column: pone.0109760.s005.xlsx-Supp_Table_1_Genes_in_immune_mo-THBD_mod
Genes (94): ABHD5, AGO4, AMPD2, BEST1, C5AR1, C5AR2, CDK19, CEBPB, CHST15, CPPED1, CPQ, CPSF7, CREB5, CRK, CTBS, CYRIB, DENND3, DHX34, EEPD1, ELL, EPS15L1, ERF, ERGIC1, FAM53C, FBXL5, FCHO2, FOXO3, GLT1D1, GMIP, GPR27, HAL, HNRNPH2, IL13RA1, INKA2, INPP5A, KATNIP, KDM6B, KIAA0232, LAMP2, LASP1, LRRFIP1, LYN, MAP2K4, MARK2, MICAL2, MTHFS, MYO9B, NINJ1, NUMB, OAZ2, PAK2, PANX2, PCBP1, PELI2, PILRA, PIP4P2, PLEKHM1, PPP4R1, PREX1, RAP1A, RAPGEF2, RASSF2, RASSF3, RBM47, RCOR1, RPGR, RRAGD, SDCBP, SEC14L1, SIRPB1, SLC6A6, SRXN1, STAT6, STK38L, SUSD6, TET2, TFE3, THBD, TLE3, TMEM43, TMEM71, TYK2, UBE2R2, ULK1, USP32, USP4, VDR, VMP1, ZBTB34, ZFAND3, ZFYVE16, ZNF267, ZNF516, ZNF746

Column: pone.0109760.s005.xlsx-Supp_Table_1_Genes_in_immune_mo-TIGIT_mod
Genes (89): ABCA3, ACOT4, ACOT7, ADA, ADAM22, AK1, ANKRD13B, ARHGEF3, ATG16L1, ATP1A3, BCL9L, BIVM, BTN3A3, BUB3, C12orf75, C19orf12, CALM1, CC2D1B, CCDC136, CCND2, CD226, CD320, CD96, CLDND1, CNOT6L, CNPY4, CROT, DENND2D, DENND4C, DLG3, DRC2, DTX3, ESYT2, EVA1C, GATA3, GFI1, GIPC1, GRAMD2B, GZMM, ITPRIPL1, KIF21A, KIF22, KLF12, LAX1, LCK, LLGL1, LPIN1, MAGEE1, MCM6, METRN, MLLT6, NAP1L2, NEO1, NLRC3, NPTXR, OTUD7B, PCBP4, POGLUT3, PPFIA3, PPT2, PRKCH, PRKCQ, PTPN4, RASAL3, RIC8B, RORA, SAMD3, SBF1, SBK1, SEMA4C, SH2D1A, SIGIRR, SKAP1, SLA2, SLFN12L, SPEF2, ST6GALNAC6, STAT4, SUN2, TATDN2, TIGIT, TNIK, TSHZ1, TTC22, WNT1, ZAP70, ZBTB38, ZFYVE28, ZNF831
